Gene lists read by software from the paper's tables and supplementary files (Rummagene). Names were converted to human gene symbols, whatever the organism studied; row order is not kept.

Genes (8): ATP5PF F2 F3 F5 F7 F8 F9 TMEM11
Column: main.nxml--Code
Caption: solvent evaporation method [10]. The detailed composition of the prepared SDs is shown in **Table 1**  Formulation composition of Silymarin solid dispersions using different methodsF1F2F3F4F5F6F7F8F9PM1PM2PM3

Paper: PMC10756988
